Paper: PMC11457769
Source: Rummagene, which extracts columns of genes from supplementary tables. Genes are given as human symbols even where the study used another organism, and not in the table's order.

Column: jir-17-7017.nxml-Table_1-Id
Genes (17): ATP7A ATP7B CDKN2A DBT DLAT DLD DLST FDX1 GLS LIAS LIPT1 MTF1 NFE2L2 NLRP3 PDHA1 PDHB SLC31A1
